Paper: PMC11186850 (part 3 of 3)
Gene lists read by software from the paper's tables and supplementary files (Rummagene). Names were converted to human gene symbols, whatever the organism studied; row order is not kept.

Column: CNS-30-e14817-s001.xlsx-STable4-Unnamed_19
Genes (742): LHB, CD300A, ALPG, SPINK4, MMP8, CYB5R2, PSG3, INHBA, SHMT1, CREG1, TNFRSF11B, NAXE, ANXA11, IGF2R, SMPDL3A, MIA, RBP1, FOLH1, FAS, TREM1, B3GLCT, GHR, INHBC, ISG15, C1QTNF3, FCRL1, NUDCD3, SFRP4, IL16, MDK, INPP5B, AKR1A1, CPM, MATN2, GM2A, FAM3B, PLEK, REG1B, ART3, MGP, NPW, COL10A1, EFEMP1, CBR1, PREP, GLRX2, CHAD, ACP6, CFHR5, EDIL3, DPT, DPEP1, NT5C3B, MCEE, ESM1, HBZ, ACP1, IL1R1, LY9, OAF, FMOD, C1QTNF5, NCF1, GC, CD7, AOC1, CCM2, CNTN5, ADGRE5, MCL1, CASP3, CTRB2, TNFSF13B, TIE1, RARRES1, HDHD2, GPNMB, MANBA, GGH, LBP, HPGDS, FKBP7, CEL, CLPS, ITIH4, IL2RB, PDGFRB, BCHE, FCGR3B, SFTPD, CLEC12A, IL6R, LGMN, TMEM132A, EPHA2, BTD, LILRA2, ANGPTL3, CHI3L1, VTN, TIMP3, DCTD, SERPINB8, CST4, GFER, AIF1L, GDI2, LRIG1, MGAT4B, PLOD2, F13B, PTGR1, PCSK1, BTN3A3, PDLIM4, ENO3, CFHR4, PIGR, CHI3L2, TIMD4, IFNAR1, FETUB, SCARF1, BCAM, NT5C, PPIE, NRP1, GALNT16, CRLF1, GALNT13, NECTIN2, PRG3, NAGPA, TLR3, MTHFS, CALCOCO2, ANXA4, PDGFRL, QPCTL, ARSK, MAN1C1, FUT5, CHRD, LGALS3, LRRC15, LEAP2, EGF, NOG, GPC1, PDCD6IP, DBI, ERBB3, KLKB1, CFD, POMGNT2, REG3G, TNC, POR, TEK, RNPEP, HIBCH, ECM1, CLN5, COL3A1, BOLA1, GOLM1, BDH2, ACVRL1, GAA, FCER2, PNP, TPP1, DSCAM, RPN1, PNLIP, FAHD1, CCL7, CD300C, THBS4, KLK8, TMEM190, ADA2, ZYX, KL, MYOC, ASRGL1, EPHA10, POSTN, CLEC4G, LRP8, CFI, CHST12, APOL1, DPP7, AGRP, PDGFD, SPOCK2, ROBO2, FAM151A, MMP19, GRN, DARS1, ANXA5, FSTL3, CLEC3B, HGFAC, ATOX1, WBP2, BOC, ADGRF5, RBP5, EPHB4, SMOC1, ADAMTSL1, PSMB4, S100A16, CCL17, OMD, ATP1B2, ADGRG1, NUCB1, PEAR1, UST, MSR1, LILRB1, NQO2, PAM, BCAN, CPB2, HINT1, RNASET2, CXCL9, IL22, PARP1, TNFRSF19, PSMB1, KLB, MUSK, PPIH, TMEM9, LMAN2L, ACP5, CRNN, ROR2, CCN3, CR1, SEMA5A, CD200, AGRN, CTSH, FCGR2B, PLA2R1, LRP11, LYZ, MANSC4, CNTN2, FRZB, SVEP1, SIGLEC12, GNPTG, FCGR3A, ARPC1B, EPHB1, GSN, GSTM3, LEPR, HGF, LPO, PRTN3, RRM2B, OLA1, B4GALT6, MMP2, IDUA, SEMA3C, MAN1A2, CCL19, ADH7, PPIL1, EMILIN3, LTF, MGAT4C, MMP10, PCSK7, PPIC, KLRB1, TIMP4, IL17RD, GP6, RGMA, CD55, FBLN5, IL12B, TNFAIP6, CSF1R, MESD, EGFLAM, WFDC1, GMPR2, SMPD1, COL9A1, DLK1, ENTPD6, SCIN, ARHGAP25, FBP1, NIT2, CTSZ, SCARA5, CD46, CD72, HSPB1, TNFSF15, IGFBP3, ERO1B, CXCL12, VASN, ENTPD5, MANF, CCN5, RMDN1, CXCL6, ANGPTL4, LILRB5, NUDT2, GREM1, BPNT1, IDH1, CST6, LRRC32, GSTM1, CHIT1, SIGLEC9, FAM3D, PENK, CREB3L4, TFF3, FCN2, LILRA6, CRISP2, CD33, DCXR, SIGLEC7, CPZ, PZP, FGFBP3, NUDT9, TFF1, SPOCK3, MXRA7, GMPR, ZG16B, TNFSF8, TMEM132B, SCARF2, H6PD, USP15, REN, PCYOX1, CRISPLD2, CLEC11A, FGL1, PROC, ITPA, KYNU, SPINK5, COL15A1, ESD, CD8A, IGFLR1, RNASE3, CRIPTO, CDNF, ARL3, PCOLCE2, FSTL4, CCN4, GSTP1, GNLY, C8G, COL6A1, AKR7A2, ERLEC1, SPON2, KLK10, ROR1, TAC1, PCDH10, STC1, UCMA, NBL1, ASL, GLCE, PDHX, PLOD3, GFRA1, PPT1, ANG, IGLON5, CA6, FAM20A, DTD2, TMEM106B, OGN, CHRDL2, F5, EBI3, IL15RA, TGFBI, CD274, ADAMTS13, CDH17, CA12, GLIPR1, NMB, LEFTY2, B3GAT3, SPINT3, SAA1, CRABP2, RBP7, DEFB1, FKBP4, ARSB, CPN2, ITIH5, CBR3, CFH, AMY1A, TPSB2, TCN1, S100A7, ARL4D, QPCT, CTSF, KLK14, AFM, ST3GAL6, PDGFRA, HAVCR2, GSS, THSD1, TAX1BP3, C1QL1, ENPP6, SEMA3E, KNG1, NID2, SLITRK6, PLXNB2, IL27RA, SHBG, AGT, PLXND1, AKR1C3, BPIFB1, ROBO1, ITIH3, IRF2, MATN4, F7, PTPN9, TREML2, FBP2, IL5RA, TESC, HDGF, KIT, ITIH2, FAIM, IL22RA2, TFPI, CLEC4C, NAGK, C1QC, FGFBP1, F10, PCSK9, GPC6, AKR1B1, PSAP, ACE, COCH, PKDCC, CNDP1, CD209, SPP1, SELP, PTGFRN, HAPLN1, PTPRU, HAGH, SERPINA4, NPPB, ICAM1, IL36R, ICOSLG, NAGLU, POFUT1, SH3BGRL2, APOH, SCUBE3, GPC5, MST1, NCR1, SEMA4D, RSPO4, IL33R, IL18R1, FAM234B, COLGALT1, FSTL1, CR2, GLO1, XCL2, TGM2, PLA2G7, APOE, FGL2, MATN3, NADK, LGALS9, IL1RAP, RNASE1, CP, THBS2, REXO2, KLK11, EPO, NPNT, SPINK2, ST6GALNAC6, NQO1, SERPINA9, PGLYRP2, GSTM4, CCDC80, HMOX1, SERPINB1, MAN2B2, LRP4, TP53I3, CFHR2, VIT, FABP1, CRELD1, TXNL4B, PLXNC1, ENPP7, ASIP, CRYZ, PGM2, BPI, LCT, IL10RB, PDCD1LG2, EPHA1, SERPINA12, COL6A2, ENGASE, CDON, TSTD1, SEMA3G, SERPINA1, TAPBPL, PGP, EFNA3, IFNLR1, PGLYRP3, B3GNT8, POGLUT3, WFIKKN1, PCBD1, SWAP70, GBP1, PGLYRP1, CPXM1, SPATA20, TIMP2, NAAA, POFUT3, SERPING1, ANGPT1, MSMP, PSG7, SERPINE1, CCL22, PLAUR, BST1, KDR, ACAT2, NOTUM, APOA5, AMY2A, NT5E, SPINT1, VOPP1, LILRB2, SERPINB13, TMEFF1, MBL2, WARS1, MMP7, ENPP5, PPID, A4GALT, CALCB, ERAP1, IL1R2, AMY2B, PTHLH, ADAMTS5, HAPLN4, MCF2L, HYAL1, ECH1, IFNL3, ACAA1, MX1, ECI1, PMM2, OLFM2, CRHBP, TNFRSF1B, POGLUT1, C7, THBS3, C5, SIRPB1, GNRH2, ITLN1, COLEC12, POMC, OLFM1, EIF1AD, DKKL1, RARRES2, F11, ZFAND1, GZMA, PGM1, HEXB, CNTFR, HEBP1, HSP90B1, DLL1, IL17RA, RPE, CD68, GSTZ1, RAB21, CTSB, NCAM2, HHIP, XXYLT1, SCUBE1, MFAP2, CAPG, CTSV, RNASE6, RFK, CD14, CCL8, HRG, NTN1, VWA1, LAYN, GUSB, ST3GAL1, TREM2, QDPR, CTSD, PGD, PLG, CD58, SPARCL1, KLK13, TLR1, BPHL, DSG2, FABP2, HABP4, METTL24, WFIKKN2, SPINK6, DSC2, IL9, PRSS3, ASPN, VTA1, IBSP, RNASE2, BCAT2, CPB1, SLAMF7, EGFR, NELL1, VEGFC, FAH, GDF15, LECT2, ENDOU, CLIC5, B4GALT2, CHMP2B, ARSA, SLPI, ANGPTL1, OVCA2, S100A4, CHST9, SIRPA, PLA2G2A, AZGP1, RSPO1, GFRAL, DNAJC10, VSIR, CDCP1, SPINT2, SOD3, LAMC2, SECTM1, SELL, CTSS, PRSS8, NPTX1, VWA2, ADGRE2, ERAP2, LIPN, ARRB1, TCN2, AK1, SCGN, CD109, PSAT1, FCRLB, TPSAB1, RET, ALDH3A1, CD5L

Column: CNS-30-e14817-s001.xlsx-STable4-Unnamed_23
Genes (740): CTSD, C7, LTF, NMB, LCT, PDGFRL, IL36R, IDH1, IL2RB, F11, ITIH5, CAPG, ENPP6, CNDP1, TNFAIP6, CLPS, BTN3A3, CTSZ, KYNU, ITIH3, MATN3, PSMB1, IL15RA, AGRP, WFDC1, TP53I3, FGL2, FABP1, PLA2G7, CCL19, GSTM3, EGF, SELL, RNASE6, H6PD, RAB21, IGLON5, PCSK9, SCIN, CFHR5, TPSAB1, CLEC4C, CREG1, SLPI, TAX1BP3, LPO, TGM2, SERPING1, VIT, CRNN, FAIM, PSAP, OMD, ERAP2, CCL22, ENDOU, HSP90B1, SLAMF7, FGFBP1, MATN2, IL1RAP, GALNT13, XCL2, PENK, SHBG, NPW, TGFBI, C1QTNF3, TLR1, USP15, ARSK, LMAN2L, GHR, DPT, EMILIN3, LILRA6, HEXB, GSS, SERPINA12, DCTD, MBL2, GNLY, ENPP5, WBP2, CTSS, ADAMTS5, CLEC3B, CP, TLR3, GLIPR1, MSMP, SLITRK6, TCN1, COL3A1, MST1, SPINT2, EPHA10, CTSF, CFI, FSTL3, FSTL1, PKDCC, KLB, SPINK5, CCL7, SPINT3, CA12, ANGPTL1, RMDN1, PCOLCE2, LEFTY2, SCUBE1, SIRPB1, ICAM1, GUSB, CRISPLD2, VTA1, BCAM, CXCL6, CD109, PIGR, MMP2, ART3, GDF15, MIA, REG3G, MDK, IL22RA2, CHAD, EFEMP1, SEMA3C, CRLF1, GOLM1, IL5RA, SIRPA, REXO2, HIBCH, NIT2, MGAT4C, AMY2B, PCDH10, ACAA1, HDGF, POGLUT3, SPINK6, ENTPD6, PTHLH, DLL1, ALDH3A1, ACP6, MCF2L, ADAMTSL1, LRP11, VASN, BPNT1, KLK10, CBR1, GSTM4, LAYN, MTHFS, PLXNC1, CNTFR, PDCD1LG2, CDON, PSG3, PDGFD, FETUB, PSG4, TREM2, CSF1R, PGM1, LEAP2, C1QTNF5, LGALS9, LILRB5, LYZ, PTPN9, S100A16, SPP1, FAM234B, PTGR1, VEGFC, SPINK4, DBI, RET, POMGNT2, SHMT1, ADH7, NQO1, RNASE3, DEFB1, FAM3B, ANGPTL4, CPXM1, LAMC2, PPID, CLIC5, SCARA5, REN, TMEM132B, FAH, GRN, EPHB1, SPOCK3, MFAP2, MMP7, PNP, IL9, CHIT1, A4GALT, ASL, IFNAR1, FBP2, NCR1, ERBB3, PEAR1, IBSP, EPHB4, DSG2, GAA, CD300C, TMEM190, CPM, TESC, IL33R, DARS1, GPNMB, PTPRU, F5, GNPTG, RNASE1, POFUT3, TNFSF13B, PLA2R1, SOD3, PGLYRP2, B3GAT3, ERO1B, HBZ, TREML2, MANBA, DNAJC10, PZP, GPC5, ACVRL1, LRP4, RARRES2, RGMA, GLO1, BPHL, SPATA20, PCBD1, LRIG1, C8G, NUDCD3, PPIL1, TMEM106B, PAM, DCXR, ADAMTS13, NPTX1, BPI, PPIH, ZG16B, AOC1, CR1, NCF1, TCN2, GPC1, FRZB, INHBA, PLXND1, TSTD1, F13B, CD8A, ARPC1B, SEMA5A, ESM1, RPE, BST1, IL22, ASRGL1, CNTN2, ADA2, LRRC15, METTL24, CR2, RPN1, GPC6, ANGPT1, SEMA3E, ARSB, IGFLR1, CD7, CCDC80, APOL1, GREM1, MAN1C1, SPOCK2, SIGLEC9, FCGR3A, LILRA2, CNTN5, NAXE, OLFM2, F10, CRHBP, CFHR2, TNFRSF19, OVCA2, IL27RA, DSCAM, ARL3, IL12B, TIE1, TIMD4, MXRA7, TFF3, POR, LGMN, TNC, NT5C3B, HEBP1, TNFSF15, CBR3, PPT1, SVEP1, NPPB, CST6, ARL4D, CD46, ISG15, ROR1, S100A7, TIMP4, CD5L, EGFR, CDCP1, AKR1C3, APOE, HHIP, GSN, CHRDL2, GLCE, GC, CFHR4, ST3GAL1, ICOSLG, TNFRSF1B, F7, MATN4, THBS2, RARRES1, KL, PDCD6IP, COCH, COLGALT1, NQO2, HSPB1, BCHE, XXYLT1, ZYX, ADGRF5, OGN, ROBO1, DLK1, NRP1, NELL1, CPB1, AFM, OLA1, INHBC, FKBP7, SERPINA4, PRSS3, CPB2, GBP1, CTSB, ACE, NOG, HINT1, LGALS3, CCL8, NUCB1, COL6A2, DKKL1, DTD2, CRYZ, POFUT1, VOPP1, SELP, ZFAND1, IL17RA, WFIKKN2, PROC, HGF, GGH, PRSS8, KLKB1, GSTZ1, IL18R1, FUT5, B3GLCT, RFK, CLEC4G, PRG3, C1QL1, UST, MX1, PARP1, MYOC, TREM1, ACP1, CRISP2, CXCL9, MESD, FCN2, PNLIP, THBS3, EDIL3, COL15A1, EPHA1, IGFBP3, IL1R1, GALNT16, SWAP70, FCGR3B, ERAP1, CD58, HAGH, PCYOX1, IL1R2, GSTM1, ADGRE5, IL17RD, KLRB1, PDGFRA, SCGN, SECTM1, SMOC1, GFRA1, CEL, CDNF, SCUBE3, WARS1, SPON2, CLN5, TMEFF1, EPO, CRABP2, FABP2, ADGRE2, ANXA5, KLK11, SMPD1, LEPR, CCM2, ENTPD5, AMY2A, PGP, VWA2, CPZ, GP6, RBP1, FGL1, ERLEC1, CLEC11A, ARRB1, ARSA, HPGDS, PLA2G2A, C5, ANXA11, OAF, TMEM9, ALPG, GNRH2, LHB, PSMB4, KLK14, NAAA, LILRB1, ECH1, SFRP4, INPP5B, HRG, FAM151A, ST6GALNAC6, ATOX1, RNASET2, PREP, AIF1L, PGLYRP3, RNASE2, ADGRG1, MAN1A2, PDGFRB, AGT, PDHX, IFNL3, FMOD, COL10A1, CHST9, KLK8, ENGASE, GDI2, NADK, TMEM132A, SERPINB1, CST4, CD72, ECI1, TXNL4B, IDUA, NAGLU, AK1, RBP7, GMPR2, NT5E, NT5C, CFH, VWA1, REG1B, POGLUT1, NCAM2, MUSK, WFIKKN1, MCL1, CD68, QPCT, ANG, ENPP7, B3GNT8, MMP19, ITIH2, NUDT2, RSPO1, AKR1B1, KLK13, FOLH1, ACAT2, SPARCL1, CDH17, HDHD2, PLAUR, PSAT1, TNFRSF11B, NAGK, BCAT2, PPIE, CCN5, CHRD, CYB5R2, GFRAL, CREB3L4, MCEE, TPP1, ARHGAP25, ESD, C1QC, PTGFRN, RNPEP, FSTL4, UCMA, CCN4, ASIP, SCARF2, EGFLAM, DPEP1, GSTP1, CD33, SMPDL3A, BOLA1, SPINK2, NOTUM, ROBO2, HAPLN1, FCRL1, CA6, IL6R, GMPR, FCGR2B, AKR1A1, BDH2, CD55, CRIPTO, PLEK, GZMA, COL6A1, IFNLR1, APOA5, CD274, FAM20A, RBP5, IL16, BOC, BTD, ANXA4, FCER2, DPP7, MGP, POMC, CD200, EPHA2, MAN2B2, CD300A, CTSH, PCSK7, CHST12, ST3GAL6, EBI3, POSTN, PGLYRP1, EIF1AD, HAVCR2, FAHD1, ECM1, CD14, SPINT1, SEMA4D, NID2, ITLN1, PGM2, LY9, LECT2, COL9A1, IRF2, SEMA3G, MSR1, ACP5, PMM2, AGRN, SCARF1, CPN2, CASP3, THSD1, GFER, FCRLB, S100A4, LRRC32, APOH, ENO3, SERPINB13, TIMP2, HGFAC, GM2A, NECTIN2, ASPN, ATP1B2, MANSC4, MMP8, FBP1, ANGPTL3, BPIFB1, CALCB, SERPINA9, COLEC12, CCL17, LRP8, RRM2B, EFNA3, AKR7A2, VSIR, MMP10, HABP4, RSPO4, CD209, PLG, CFD, PDLIM4, DSC2, FAS, SIGLEC12, SERPINB8, TAPBPL, PLOD3, TNFSF8, KNG1, ITIH4, OLFM1, CLEC12A, HAPLN4, FAM3D, SERPINA1, BCAN, SAA1, AMY1A, KIT, NAGPA, FKBP4, CHI3L1, ROR2, HYAL1, B4GALT6, QPCTL, LBP, CHI3L2, HMOX1, CALCOCO2, CXCL12, VTN, QDPR, GLRX2, IGF2R, SFTPD, CHMP2B, PCSK1, LIPN, MGAT4B, STC1, NTN1, PLXNB2, MANF, PPIC, SH3BGRL2, PGD, KDR, LILRB2, CTSV, NUDT9, PRTN3, CRELD1, CCN3, SERPINE1, TFPI, TFF1, FBLN5, B4GALT2, NPNT, AZGP1, TEK, IL10RB, FGFBP3, SIGLEC7, TIMP3, ITPA, THBS4, PLOD2, CTRB2, TAC1

Column: CNS-30-e14817-s001.xlsx-STable4-Unnamed_24; CNS-30-e14817-s001.xlsx-STable13-Unnamed_2
Genes (740): FKBP4, RNASE2, AMY1A, SIRPA, LRP8, GLCE, DNAJC10, NADK, HSPB1, OMD, PDLIM4, IL33R, CTSS, SERPINA12, ROR2, POSTN, CCL22, GP6, CLIC5, DTD2, TNFRSF11B, PKDCC, CTSZ, PGD, CHST9, TNFSF13B, CRELD1, DKKL1, ADAMTS13, ENO3, LRRC15, KIT, C1QTNF3, CTRB2, TAPBPL, PLXND1, NCAM2, S100A7, TEK, REN, MX1, LRP4, AMY2A, CA12, ACP5, FBLN5, CCN5, BPHL, CHMP2B, AIF1L, ASPN, TNFRSF1B, ENGASE, IL10RB, METTL24, GALNT16, CD7, MATN4, SPINK4, MAN1C1, HGF, FAM3B, SFRP4, PLG, ECH1, RSPO1, SHMT1, CR2, VEGFC, KLK10, ANGPTL4, FSTL3, REXO2, IL17RA, IBSP, CBR1, SERPINB8, SELL, BPI, CST4, ACAA1, ARSB, QPCT, TREML2, AGT, ENPP5, NPW, AKR1A1, PTGR1, NIT2, GREM1, TLR1, HAGH, FCRL1, H6PD, EDIL3, TIE1, GFRAL, LAMC2, STC1, ENTPD6, LGALS3, C7, COLEC12, MESD, EBI3, PTGFRN, TMEM132B, SERPINA1, FBP1, TREM1, HEBP1, TESC, NCR1, RRM2B, ITIH2, CLEC11A, PNLIP, B3GAT3, PTPRU, CPN2, RBP1, CD200, CLEC4G, PZP, HINT1, SCUBE3, POR, QDPR, BST1, PCYOX1, SLAMF7, SECTM1, SCARF2, AMY2B, TMEM106B, GSTM1, INHBC, EPHA1, SERPINA9, IL16, RBP5, CHIT1, NPTX1, SERPINB1, FGFBP3, NID2, MMP10, TIMD4, NT5C3B, LYZ, SPOCK2, GSTM3, SEMA5A, RAB21, CRYZ, AK1, GPC5, NUDT2, LRRC32, TLR3, IL27RA, SPON2, CPB1, NPPB, CCDC80, NT5C, GNLY, F11, MAN2B2, RNPEP, LILRB5, CFHR4, EPHA2, NOTUM, CYB5R2, HAPLN1, MST1, CBR3, TFPI, ERAP1, FAIM, WBP2, PLOD2, GM2A, C1QC, CNTN2, PSAT1, KLK14, DPEP1, OAF, CD58, TIMP4, GLIPR1, SPINK2, SERPINB13, PROC, FAHD1, CPM, CR1, RMDN1, C8G, CXCL9, DSG2, KLB, CCM2, ENTPD5, GBP1, MANF, LCT, ITIH3, CD274, CPZ, ACP6, SPARCL1, IL1R2, EGFLAM, KYNU, HMOX1, HEXB, CDCP1, CRLF1, CEL, LILRA2, CLEC3B, MGAT4B, BCHE, HYAL1, EFNA3, PAM, ADH7, CD300C, ICOSLG, GPNMB, PRG3, BCAT2, GUSB, OLFM2, CTSV, DCTD, ESD, COL15A1, SOD3, SPP1, ROBO1, CD68, GSTP1, NAAA, MMP7, VSIR, GHR, C5, CRNN, RARRES2, MUSK, PLA2R1, ADGRF5, CD14, ITIH4, ENPP6, RNASE3, CAPG, PCSK9, DCXR, CD8A, POMGNT2, EGFR, TXNL4B, PRSS8, TNC, RNASE6, HRG, RFK, SWAP70, SMOC1, CCL7, AKR1C3, GNRH2, CST6, PPID, MCL1, IL2RB, BCAM, PLAUR, ACVRL1, PLXNC1, WARS1, S100A4, VTN, APOA5, CALCOCO2, FABP1, TPSB2, MANBA, CRISP2, NTN1, ESM1, PGM2, CSF1R, CDON, PPT1, SMPDL3A, CHST12, COL10A1, APOH, CLPS, PPIL1, CREB3L4, AGRN, VOPP1, NAGK, NUDCD3, VIT, ASRGL1, AOC1, SPATA20, ITLN1, ACP1, POFUT3, FCGR3B, GMPR, OLFM1, ANXA11, SCIN, CCL17, VTA1, PSAP, CTSB, LIPN, NCF1, CCL19, CDNF, MANSC4, FSTL1, PCSK7, FBP2, DEFB1, INPP5B, ZG16B, HDHD2, TREM2, CA6, KLK8, MCF2L, GALNT13, MATN2, SEMA3C, USP15, IL36R, HIBCH, COL6A2, RNASE1, KLKB1, RNASET2, HAPLN4, SEMA3G, SH3BGRL2, PGLYRP1, NECTIN2, EMILIN3, INHBA, HSP90B1, ALDH3A1, SPINT3, FMOD, FAM3D, TP53I3, RBP7, SVEP1, LILRB2, REG1B, TAC1, PCDH10, MGP, FGFBP1, CXCL6, CFI, CHAD, FKBP7, TIMP3, NAGPA, ADGRG1, HABP4, ROR1, MDK, PPIH, LTF, ARRB1, TNFSF8, B3GNT8, APOL1, CRIPTO, WFIKKN1, FAH, SPINT2, CFHR2, ST3GAL6, OLA1, WFIKKN2, SERPING1, LPO, A4GALT, CRHBP, NUDT9, GSTZ1, UST, TNFRSF19, IDH1, CTSH, IGF2R, AGRP, CLEC12A, TFF1, NMB, OGN, PDCD6IP, GGH, MCEE, CTSF, EFEMP1, MMP8, TCN2, ART3, CD300A, LBP, IL1RAP, FCRLB, BDH2, PDGFRA, SEMA3E, SIGLEC12, BTN3A3, CFD, GNPTG, DBI, IFNL3, IL9, PLA2G7, ICAM1, ARL3, ENDOU, TIMP2, CNDP1, EPHB1, RGMA, CTSD, PLA2G2A, PMM2, ENPP7, OVCA2, PGP, KL, SCARA5, GPC1, COL3A1, SIRPB1, CASP3, LEFTY2, GSTM4, CFH, NELL1, AFM, GPC6, S100A16, ARSK, TMEFF1, PCSK1, FCN2, LGMN, MMP2, RPN1, PPIE, ARHGAP25, NT5E, ZFAND1, ISG15, ANG, ACAT2, SCGN, BPIFB1, PIGR, SLPI, PGLYRP3, KLRB1, CCN4, LY9, CHRDL2, IFNAR1, PDGFD, ADGRE2, PCBD1, TSTD1, FAS, GRN, RET, IGFBP3, COCH, POGLUT3, SPINT1, EPHB4, F13B, MAN1A2, TMEM190, TMEM132A, CPXM1, CDH17, KLK13, ANGPTL3, POGLUT1, DSC2, TCN1, HHIP, IL12B, MYOC, ZYX, GFRA1, TMEM9, MSMP, GMPR2, ERO1B, FSTL4, XXYLT1, IL18R1, NBL1, POFUT1, SMPD1, HGFAC, TGM2, DPT, FAM20A, THBS3, LECT2, ANXA4, GSS, CXCL12, C1QTNF5, IGLON5, GSN, SCARF1, B3GLCT, ITIH5, CLEC4C, ASIP, GDI2, TAX1BP3, CLN5, RPE, IRF2, PEAR1, GLRX2, GLO1, DSCAM, THBS4, MATN3, CREG1, LHB, BOC, SELP, ITPA, LGALS9, SCUBE1, HAVCR2, MBL2, CD46, ADAMTSL1, LILRB1, CNTN5, TPP1, CHRD, HBZ, IFNLR1, ST3GAL1, GAA, DLL1, EPO, SPOCK3, CCL8, CD209, MTHFS, FCGR3A, ARPC1B, LILRA6, NUCB1, AKR7A2, PDHX, ST6GALNAC6, ACE, QPCTL, CD109, SIGLEC7, AZGP1, CD33, EGF, PARP1, PCOLCE2, FAM234B, TFF3, IGFLR1, GC, ALPG, PDCD1LG2, ERAP2, TNFSF15, PGLYRP2, PRSS3, MSR1, ATP1B2, CD5L, FGL2, PLEK, SPINK5, EIF1AD, PTPN9, CD72, REG3G, TGFBI, IL22RA2, IL5RA, ECI1, TNFAIP6, CHI3L1, IL15RA, PTHLH, BPNT1, C1QL1, IL6R, SERPINE1, TPSAB1, WFDC1, APOE, ARL4D, ANXA5, KLK11, VWA1, CP, MGAT4C, BTD, NAXE, GDF15, CALCB, SPINK6, LRIG1, ASL, CRABP2, RARRES1, PGM1, MFAP2, EPHA10, MMP19, PENK, VASN, FCER2, FETUB, GFER, XCL2, FCGR2B, KDR, NRP1, THSD1, LMAN2L, COL6A1, HDGF, CD55, PDGFRB, NPNT, PSG7, FGL1, THBS2, F7, CRISPLD2, LRP11, SAA1, PNP, SLITRK6, NAGLU, DPP7, LAYN, FUT5, CHI3L2, SIGLEC9, ATOX1, PSMB1, PRTN3, HPGDS, ROBO2, LEAP2, ANGPTL1, COLGALT1, NOG, ARSA, B4GALT2, PLXNB2, IL1R1, IDUA, FAM151A, B4GALT6, MIA, PSG3, GZMA, ADAMTS5, KNG1, SERPINA4, LEPR, ECM1, ANGPT1, SHBG, PPIC, SFTPD, AKR1B1, CPB2, PSMB4, PDGFRL, PLOD3, NQO2, F5, ERLEC1, COL9A1, FABP2, RSPO4, DLK1, MXRA7, FOLH1, CFHR5, BCAN, POMC, PREP, IL17RD, CNTFR, UCMA, GOLM1, ERBB3, FRZB, DARS1, IL22, ADA2, BOLA1, F10, SEMA4D, VWA2, NQO1

Column: CNS-30-e14817-s001.xlsx-STable5-Supplementary_Table_5_MR_Analysis_results_for_suggestive_associations_along_with_the_results_of_sensitivity_analyses_and_co-localization_analyses; CNS-30-e14817-s001.xlsx-STable10-Unnamed_1
Genes (216): KREMEN1, CEACAM8, DKKL1, PLG, PPIC, EPHA10, PDLIM4, ITIH3, PNKP, NBL1, PCSK9, PROC, PPP1R1A, COL6A3, SPINT3, DPT, NME4, VASN, CAPG, CRAT, KPNA6, FN1, LIFR, MAPKAPK2, MDH1, NEO1, MXRA8, MAPK13, GSTA1, CA13, INHBC, PPIE, ENGASE, BTN3A3, SH3GLB2, CHGA, IL2RB, CALCB, ERBB3, CHST4, CXCL16, GBP2, PRSS2, PLCG1, SERPINH1, RET, XPNPEP1, TMEM132B, MGP, PCOLCE2, LTBP4, SERPINB13, ACY1, HTRA1, NID2, STX8, TRIM3, IL18RAP, DLK2, APOH, NAGK, FLT4, RTN4R, CD59, ADAM23, GLIPR2, S100A16, CILP2, PDGFRA, PPP2R5A, NLGN2, GCKR, ERAP1, NADK, GP1BA, EPHA5, IRAG1, ASF1A, RTP4, ST3GAL1, DNAJB11, CKMT1A, PTK7, RIDA, TYRO3, INHBA, SLITRK1, ACADVL, F7, ABLIM3, GSS, SRL, LGALS3BP, LRP4, NPL, ENTPD6, ASGR1, ITIH1, LRP11, CFI, ISOC1, MTHFS, TPSAB1, CCL22, IGFBP6, CTSZ, NCR1, BDNF, ASIP, ARHGAP25, CRIPTO, ATXN3, APOF, GRAMD1C, CST4, IL27RA, SNX1, CYB5D2, CD55, CRELD1, PLEKHA1, ITIH4, TFRC, PPIL1, PLTP, PEAR1, IL10RB, PRKCA, VAT1, LGMN, XCL2, TMEM106B, AGFG1, HDGF, CRHBP, C3, SPINT1, SPINK7, TNFAIP6, ANGPT1, NUDT5, BCAN, COL6A2, RPE, ADH7, CSK, BCAT2, JUND, UCMA, CTSF, PLA2G2A, CBR3, KLK13, COMP, CST2, PPCS, CCDC126, PTPRU, CST1, GC, FKBP1B, ARHGEF25, SEMA4A, CXCL9, MAPK12, DLK1, F5, SCUBE3, GSTM4, HSPA13, FER, DTD1, B4GALT1, ALCAM, BPHL, NTRK2, ART4, LCT, ADGRF5, LCN1, CSRP1, SERPINA5, BMP7, GRN, AHSG, RBP5, CCDC134, FBLN1, NT5C, MFAP2, CD8A, NOTCH3, BOLA1, BST1, HAPLN4, SERPINA4, THBS2, ALAD, MANBA, NMRAL1, EGFR, SMPDL3A, CCL25, LGALS4, SEMA4D, GALNT16, TMEM132C, SERPING1, VSIR, CACYBP, USP15, EBI3, PCSK2, CCL28, DNAJB12, PRSS27

Column: CNS-30-e14817-s001.xlsx-STable7-Unnamed_1
Genes (165): ISOC1, NLGN2, NMRAL1, FKBP1B, S100A16, PROC, BTN3A3, DPT, PLEKHA1, PDGFRA, MAPK12, SPINT3, ART4, CST1, SCUBE3, IL18RAP, NCR1, CCL22, XPNPEP1, CTSF, ADH7, TMEM132C, LCT, F5, SERPING1, IRAG1, AHSG, MFAP2, ATXN3, GC, CHGA, TYRO3, DLK2, ADGRF5, COMP, EPHA5, C3, CILP2, PPIE, INHBC, AGFG1, RET, GRN, TMEM132B, STX8, CD59, PEAR1, CACYBP, TPSAB1, BOLA1, CFI, APOH, SPINT1, ARHGAP25, TFRC, GRAMD1C, NT5C, PLTP, ADAM23, LGALS4, EGFR, CSK, BDNF, HDGF, MTHFS, CRHBP, ITIH1, BCAT2, ARHGEF25, GSTA1, CTSZ, PLG, GSTM4, PPCS, SMPDL3A, ENGASE, SNX1, CRELD1, NPL, LGALS3BP, SEMA4D, COL6A2, ITIH3, PRSS27, RTP4, UCMA, GP1BA, CST4, MANBA, PPIC, HTRA1, CXCL16, GLIPR2, ASGR1, CD8A, SERPINH1, GCKR, MAPK13, PPIL1, DNAJB11, LIFR, TNFAIP6, LRP11, PCSK9, RTN4R, SERPINB13, CD55, PRSS2, SERPINA4, DLK1, USP15, DTD1, CCDC126, MGP, APOF, CALCB, NID2, F7, SEMA4A, ASIP, PLA2G2A, FLT4, SPINK7, EBI3, CRIPTO, GALNT16, KLK13, CA13, ERAP1, CBR3, B4GALT1, CST2, ALCAM, PRKCA, NADK, NEO1, BCAN, PTPRU, SH3GLB2, MAPKAPK2, ST3GAL1, CCDC134, KREMEN1, CYB5D2, NME4, FN1, NAGK, GSS, BST1, ALAD, RBP5, IL27RA, PTK7, LGMN, PCSK2, LRP4, CAPG, FBLN1, ITIH4, PCOLCE2, VSIR, NBL1, CCL25, SERPINA5, RIDA

Column: CNS-30-e14817-s001.xlsx-STable8-Unnamed_1
Genes (201): PPP2R5A, AHSG, GC, CA13, TMEM132C, VSIR, PLG, DLK1, CYB5D2, ARHGEF25, CRAT, LRP11, ADAM23, RPE, MAPK12, TMEM132B, NMRAL1, PRKCA, GLIPR2, BPHL, LIFR, TRIM3, F5, CD8A, MFAP2, MAPK13, APOH, TPSAB1, GP1BA, SERPINA4, BCAN, CCDC134, LCT, EBI3, SEMA4D, GALNT16, TMEM106B, CACYBP, SCUBE3, NLGN2, PLTP, EPHA5, CFI, PCOLCE2, FBLN1, INHBC, PNKP, LGALS3BP, ITIH1, IRAG1, XPNPEP1, PLA2G2A, SEMA4A, C3, NT5C, USP15, PPIE, DTD1, EPHA10, CEACAM8, DPT, TNFAIP6, CCDC126, COMP, CCL25, UCMA, NAGK, COL6A2, GSTA1, CCL22, ERBB3, RET, PLEKHA1, CAPG, BTN3A3, SH3GLB2, NEO1, NBL1, LGMN, ALCAM, ISOC1, ART4, PTK7, PPIC, ATXN3, SNX1, NADK, CST1, BCAT2, CHGA, XCL2, NME4, DNAJB11, SMPDL3A, ITIH3, BDNF, KPNA6, HTRA1, IL18RAP, PLCG1, SERPING1, MDH1, ASGR1, BOLA1, SRL, IL2RB, CTSZ, PPIL1, RTP4, CALCB, PRSS27, ACY1, SERPINB13, TFRC, ASIP, PEAR1, GSTM4, ALAD, ASF1A, MXRA8, PDGFRA, ERAP1, FN1, FER, ST3GAL1, PPCS, PRSS2, COL6A3, GRN, B4GALT1, CD59, HSPA13, RBP5, CRIPTO, AGFG1, CBR3, SPINT1, PROC, PPP1R1A, FLT4, CKMT1A, CRELD1, TYRO3, HDGF, VASN, CST2, IL27RA, MAPKAPK2, CST4, ITIH4, ADGRF5, MGP, APOF, BST1, CRHBP, PCSK2, SPINK7, GCKR, SERPINA5, CHST4, STX8, CILP2, LRP4, GBP2, CXCL16, NCR1, PCSK9, ENGASE, NTRK2, KREMEN1, NID2, CXCL9, MANBA, LGALS4, ABLIM3, ANGPT1, ADH7, GRAMD1C, RTN4R, NPL, SPINT3, KLK13, RIDA, DLK2, CSK, IL10RB, PDLIM4, GSS, F7, PTPRU, EGFR, SERPINH1, FKBP1B, NOTCH3, CD55, ARHGAP25, ENTPD6, CTSF, MTHFS, S100A16, VAT1

Column: CNS-30-e14817-s001.xlsx-STable9-Unnamed_1
Genes (26): LGALS4, GP1BA, MANBA, ATXN3, SERPING1, ISOC1, CHGA, CKMT1A, FER, PLG, ITIH4, CALCB, CSK, LRP11, PLCG1, ADGRF5, SPINK7, ITIH1, CHST4, IRAG1, ERBB3, PNKP, ARHGAP25, INHBC, CXCL16, PPCS

Column: CNS-30-e14817-s001.xlsx-STable11-Unnamed_1; CNS-30-e14817-s001.xlsx-STable14-Supplementary_Table_14a_Protein-protein_interaction_enrichment; CNS-30-e14817-s001.xlsx-STable16-Unnamed_3; CNS-30-e14817-s001.xlsx-STable17-Unnamed_2
Genes (25): GP1BA, IRAG1, FER, CALCB, ITIH1, ADGRF5, ITIH4, ISOC1, INHBC, ATXN3, LRP11, PLCG1, CHST4, SERPING1, LGALS4, CSK, MANBA, PLG, PNKP, CHGA, SPINK7, CKMT1A, PPCS, CXCL16, ARHGAP25

Column: CNS-30-e14817-s001.xlsx-STable15-Supplementary_Table_15a_Druggability_evaluation_using_the_drug-gene_interaction_database_DGIdb
Genes (7): CSK, FER, PLCG1, PLG, GP1BA, CALCB, SERPING1
